Gene lists read by software from the paper's tables and supplementary files (Rummagene). Names were converted to human gene symbols, whatever the organism studied; row order is not kept.

Genes (250): A2M, ACAT2, ACTB, ACTG2, ACTN4, ACTR3, ADH1B, ADSS2, AHSP, ALB, ALDH1A1, ALDOA, ALDOB, ALPL, ANGPTL6, ANTXR1, AOC3, APCS, APEH, APMAP, APOA2, APOC1, APOC2, APOM, APP, ARPC4, ASGR2, ASL, BCAM, BHMT, BLMH, BLVRB, BPGM, CA1, CA2, CALR, CALU, CAMP, CAP1, CAPNS1, CCL18, CCL5, CD59, CD5L, CDH1, CES1, CFH, CFHR2, CFHR4, CNDP2, COL11A2, COL1A1, COL1A2, CORO1A, CTSB, CTSD, DEFA3, DLD, DSPP, EEF2, ENO1, ENO3, EPHA4, ERAP1, ERAP2, EZR, F12, FAH, FAP, FCGBP, FCN1, FETUB, FGA, FGB, FGG, FGL1, FGL2, FH, FLNA, FN1, FTH1, FUCA2, GAPDH, GLIPR2, GLUL, GNPDA1, GOT1, GPI, GPT, GSTO1, H2AC20, H2BC18, H3-4, H4C1, H6PD, HBA1, HBB, HBD, HBG1, HBG2, HDGF, HEG1, HEXB, HK3, HLA-A, HLA-C, HP, HPR, HRG, HRNR, HSP90AA1, HSP90AB1, HSP90B1, HSPA13, HSPA1A, HSPA4, HSPA8, HSPH1, ICAM1, IDH1, IGF1, IGFALS, IGFBP2, IGFBP3, IL18BP, IL1R2, ITIH3, KCTD12, KRT1, KRT10, KRT14, KRT2, KRT6B, KRT6C, KRT77, KRT9, L1CAM, LAP3, LBP, LCN2, LCP1, LDHA, LILRA3, LMAN1, LMNA, LMNB1, LPA, LTBP1, LTF, LYVE1, MADCAM1, MAT2A, MDH1, MEGF10, MET, MMP9, MMRN1, MPO, MSN, MT1X, MYL6, NIF3L1, NPM1, NUCB1, OAF, PABPC3, PDIA3, PDIA4, PGAM1, PGD, PI16, PLA2G7, PLXNB2, PNP, PON1, PPBP, PRDX2, PRKCSH, PSAP, PSMA1, PSMA2, PSMA3, PSMA4, PSMA5, PSMA6, PSMB10, PSMB2, PSMB8, PSME2, PTGDS, PTX3, PYGL, RDX, RNASE2, RNASE4, RNH1, S100A12, S100A8, S100A9, SAA1, SAA2, SDF4, SERPINA10, SERPINA11, SERPINA2, SERPINA3, SERPINB1, SERPIND1, SKP1, SLC38A10, SLC3A2, SLC4A1, SLPI, SOD2, SPARC, SPINK1, SPINT1, SPTB, SRGN, TALDO1, TF, TFRC, THBS1, THBS2, THBS4, TKFC, TKT, TLN1, TMSB4X, TNXB, TPM3, TPM4, TXNRD1, TYMP, UBA2, UGP2, VCAN, VCL, VCP, VIM, VNN1, VSIG4, VWF, WARS1, WDR1, YWHAE, YWHAG, YWHAH, YWHAQ, YWHAZ
Column: PRCA-16-0-s004.xlsx-Mfuzz_1-Gene_name
Caption: Supporting Information  Click here for additional data file

Genes (313): A2M, ACAT2, ACTB, ACTG2, ACTN4, ACTR3, ADA2, ADAMTSL2, ADGRF5, ADH1B, ADIPOQ, ADSS2, AGRN, AGT, ALB, ALDH1A1, ALDOA, ALDOB, ANGPTL6, ANPEP, APMAP, APOA1, APOA4, APOB, APOC2, APOH, APOM, APP, ARMH4, ARPC4, ASGR2, ASL, BCAM, BHMT, C1QC, C1orf56, C3, C8G, CA3, CALR, CAND1, CAP1, CAPN1, CAPNS1, CAST, CAT, CCL5, CD163, CD5L, CDH13, CES1, CFH, CFHR1, CFHR2, CFHR4, CFHR5, CFP, CHL1, CILP, CILP2, CLEC11A, CNDP2, CNTN1, COL11A2, COL1A1, COL1A2, COL3A1, COL6A1, COLEC10, COLEC11, COMP, CORO1A, COTL1, CR2, CRP, CTSB, CTSD, CTSL, CTSZ, DCBLD1, DEFA1, DEFA3, DLD, DPP4, DSG2, EEF2, ENO1, ENPEP, EPB41, EPHA1, ERAP1, EXT2, EZR, F10, F12, FAH, FAP, FBLN2, FCGBP, FCGR3A, FCN2, FETUB, FGA, FGB, FGG, FGL1, FLNA, FN1, FOLR2, FUCA2, GALNT2, GANAB, GAPDH, GDI2, GLIPR2, GLO1, GOLM1, GOT1, GPD1, GPI, GPLD1, GPX3, GRN, GSR, GSS, GSTO1, GSTP1, H2AC20, H2BC18, H3-4, H4C1, H6PD, HBA1, HBB, HBD, HBG1, HBG2, HDGF, HEG1, HEXB, HK3, HLA-A, HP, HPR, HPRT1, HRNR, HSP90AA1, HSP90AB1, HSP90B1, HSPA13, HSPA1A, HSPA4, HSPH1, HYOU1, IDH1, IGFALS, IGFBP1, IGFBP3, IGFBP4, IL18BP, IL1R2, ISLR, ITGA2, ITIH2, KCTD12, KRT1, KRT10, KRT14, KRT2, KRT5, KRT6B, KRT6C, KRT77, KRT9, LAMB1, LAMC1, LAP3, LBP, LCAT, LCN1, LCN2, LCP1, LDHA, LGALS3BP, LILRA3, LMNA, LMNB1, LPA, LTBP1, LTF, LUM, LYVE1, LYZ, MAN2A1, MARCO, MAT2A, MBL2, MIA3, MMP2, MMP9, MMRN1, MPO, MRC1, MSN, MT1X, MYL6, NCAN, NELL2, NID1, NIF3L1, NPC2, NPM1, NPTXR, NUCB1, NUTF2, OAF, OGN, OIT3, OLFM1, OPCML, ORM1, ORM2, P4HB, PABPC3, PAPLN, PCMT1, PCSK9, PDGFRB, PDIA3, PDIA4, PF4V1, PFAS, PFN1, PGAM1, PI16, PITHD1, PLA2G7, PLOD1, PLXNB2, PON3, PPBP, PRCP, PRKCSH, PSAP, PSMA1, PSMA2, PSMA3, PSMA4, PSMA5, PSMA6, PSMA7, PSMB1, PSMB10, PSMB2, PSMB4, PSMB6, PSMB7, PSMB8, PTGDS, PTPRZ1, PTX3, PVR, PYGL, RDX, RNASE2, RNPEP, S100A12, S100A8, S100A9, SAA1, SAA2, SELENOP, SEMA4B, SKP1, SLC38A10, SLC3A2, SLC4A1, SOD2, SPARC, SPON1, SPP2, SPTB, SRGN, SVEP1, TAGLN2, TALDO1, TGFBI, THBS1, THBS4, TIMP1, TIMP2, TKT, TMSB4X, TPI1, TPM3, TXNRD1, TYMP, UBA2, UGP2, UROD, VCAM1, VCAN, VCL, VIM, VNN1, VSIG4, WARS1, WFDC2, YWHAE, YWHAG, YWHAH, YWHAQ, YWHAZ
Column: PRCA-16-0-s004.xlsx-Mfuzz_2-Gene_name
Caption: Supporting Information  Click here for additional data file

Paper: PMC9286787
